Source: Rummagene, which extracts columns of genes from supplementary tables. Genes are given as human symbols even where the study used another organism, and not in the table's order.

Genes (7): F2, F8, ATP5PF, F7, F3, F9, F5
Column: dddt-19-3715.nxml-Table_1-Formulation_Code; dddt-19-3715.nxml-Table_4-Formulations

Paper: PMC12067463
